Paper: PMC6941996
Source: Rummagene, which extracts columns of genes from supplementary tables. Genes are given as human symbols even where the study used another organism, and not in the table's order.

Column: 41467_2019_13771_MOESM5_ESM.xlsx-Hippo_associated_genes-Unnamed_1; 41467_2019_13771_MOESM5_ESM.xlsx-Hippo_associated_genes-Unnamed_13; 41467_2019_13771_MOESM5_ESM.xlsx-Hippo_associated_genes-Unnamed_15
Caption: H2228-ARY. This YAP1-activated cell line was established by exposing NCI-H2228 cells to ALC for **3**  Supplementary Data 3
Genes (6): SAV1, AJUBA, YAP1, LATS2, NF2, MST1

Column: 41467_2019_13771_MOESM4_ESM.xlsx-GO_01_Annotated_proteins-Unnamed_1
Caption: the four annotated proteins are shown. All analysis results are described in Supplementary Data **2**  Supplementary Data 2
Genes (15): CAV1, BCAM, UNC93B1, ANXA3, PLG, AJUBA, MISP, LMO7, PDLIM1, ACTA1, CSRP1, GSN, PALLD, NPC1, CD55

Column: 41467_2019_13771_MOESM4_ESM.xlsx-GO_02_Annotated_proteins-Unnamed_1
Caption: the four annotated proteins are shown. All analysis results are described in Supplementary Data **2**  Supplementary Data 2
Genes (19): RPL23A, RPL10, RPS4X, RPL36, RPS8, RPL32, RPS13, RPS11, RPL27A, RPS6, RPL37A, AHR, RPL7A, RPS2, RPS25, RPL31, RPL6, RPS3A, RPL3

Column: 41467_2019_13771_MOESM4_ESM.xlsx-KEGG_Annotated_proteins-Unnamed_1
Caption: the four annotated proteins are shown. All analysis results are described in Supplementary Data **2**  Supplementary Data 2
Genes (21): HBA1, KNG1, AJUBA, GM2A, NPC1, CD55, VTN, CTNNA2, PLG, CAV1, PATJ, COL1A1, AFP, HBA2, LAMP1, LAMC2, ITGB6, CTSH, PSAP, ALDH1A3, ALDH1B1
